Paper: PMC4222185
Source: Rummagene, which extracts columns of genes from supplementary tables. Genes are given as human symbols even where the study used another organism, and not in the table's order.

Column: NIHMS612569-supplement-4.xls-constrained_genes-gene
Genes (987): ABCA2, ABCC5, ABCE1, ABCG1, ABCG4, ABHD17A, ABR, ACACA, ACLY, ACO2, ACOT1, ACTA1, ACTA2, ACTB, ACTC1, ACTG1, ACTL6B, ACTN1, ACTN4, ACVR1B, ADAMTS15, ADAMTS5, ADAMTSL2, ADAR, ADARB1, ADCY1, ADCY2, ADCY3, ADCY5, ADGRB1, ADGRB2, ADGRL1, ADRA2A, ADRA2C, ADRB1, AFF4, AGAP2, AGAP3, AGO1, AGO2, AGO3, AHCYL1, AHDC1, AKT1, AMPD2, AMY1A, AMY1B, AMY1C, ANAPC1, ANKRD17, ANKRD34A, ANKRD52, ANO8, ANXA8, ANXA8L1, AP2A1, AP2B1, AP2M1, AP3D1, APBA1, APC2, AQR, ARC, ARFGEF1, ARGLU1, ARHGAP35, ARHGAP39, ARHGAP45, ARHGEF2, ARHGEF7, ARIH1, ASAH2, ASH1L, ASIC1, ASIC2, ATAD2B, ATP13A1, ATP1A1, ATP1A2, ATP1A3, ATP2A2, ATP2B1, ATP2B2, ATP4A, ATP6V1A, ATP9A, ATRX, AUTS2, B3GAT1, B4GALNT4, BAZ1A, BAZ1B, BCL11A, BCL11B, BCL9L, BCR, BEND3, BHLHE22, BIRC6, BLTP1, BLTP2, BPTF, BRAF, BRD1, BRD3, BRD4, BRPF1, BRPF3, BRSK1, BRSK2, BRWD3, BTAF1, C1QTNF4, C2CD5, C3, CACNA1B, CACNA1C, CACNA1D, CACNA1E, CACNA1G, CACNA1I, CACNG2, CACNG3, CACTIN, CAD, CADM4, CADPS, CAMK2A, CAMSAP3, CAND1, CAPRIN1, CARD11, CASK, CASKIN1, CASR, CAVIN1, CBX4, CBX6, CCDC144A, CDC27, CDC50B, CDC73, CDK11B, CDK19, CDK5R1, CDK5R2, CDK8, CELF2, CELSR3, CENPB, CEP170, CFB, CHD2, CHD3, CHD4, CHD5, CHD6, CHD7, CHD8, CHD9, CHERP, CHRFAM7A, CHRNE, CHST1, CHST2, CHST8, CIT, CKMT1B, CLASP2, CLASRP, CLCN3, CLCN4, CLEC18A, CLEC18C, CLIP3, CLTC, CNNM2, CNOT1, CNOT3, CNOT6L, CNTNAP1, CNTNAP3, COL1A1, COMP, COPA, CORO1A, CPEB4, CPNE9, CPSF1, CPSF6, CREBBP, CREBZF, CSK, CSMD2, CSNK1A1, CSNK1E, CSNK2A1, CSTF3, CT47A6, CT47A7, CTCF, CTNNA1, CTNNA2, CTNNB1, CTR9, CUL1, CUL3, CUL5, CUX1, CUX2, CXXC1, CYFIP1, CYFIP2, CYLD, CYP46A1, DAGLA, DAPK1, DCAF1, DCLK1, DDB1, DDN, DDX23, DDX39B, DDX3X, DDX41, DDX46, DEF6, DENND4B, DGKZ, DHH, DHX15, DHX16, DHX30, DHX38, DHX40, DHX8, DHX9, DICER1, DIP2C, DIPK2A, DISP3, DLG4, DLGAP1, DLGAP3, DMWD, DNM1, DNM2, DNM3, DNMT1, DNMT3A, DOCK3, DOCK4, DOP1A, DOT1L, DROSHA, DSCAM, DSCAML1, DVL3, DYNC1H1, DYRK1A, EBF1, EBF3, ECPAS, EDC4, EEF1A1, EEF1A2, EEF2, EFTUD2, EGR2, EGR3, EGR4, EHMT2, EIF2S3, EIF3A, EIF3D, EIF3I, EIF4A1, EIF4A2, ELAVL1, ELMO1, EML3, EML5, EP400, EPM2AIP1, ESPL1, ETF1, EVI5L, EVX2, EZH1, EZH2, F12, FAM120C, FBN1, FBXL14, FBXL15, FBXL16, FBXL18, FBXL19, FBXO46, FEM1A, FEM1B, FEZF2, FIZ1, FLNA, FLNC, FMN2, FMNL3, FOXA1, FOXB1, FOXD4L1, FOXG1, FOXL2, FOXO3, FRY, FRYL, FSCN1, FUT4, FZD1, FZD10, FZD7, FZD8, GABBR1, GABBR2, GALR2, GATA3, GCK, GCN1, GDF10, GDF11, GFOD1, GFPT1, GIT1, GLG1, GLUD1, GNA11, GNAS, GNAZ, GNB1, GOLGA6L1, GP5, GPAT2, GPHN, GPHRA, GPHRB, GPR25, GPR4, GPR88, GRIA1, GRIA3, GRIK5, GRIN1, GRIN2A, GRIN2B, GRIN2D, GRK2, GRM1, GRM3, GRM5, GTF2I, GTF3C1, GTF3C4, GTPBP2, H3C14, H3C15, HAS2, HCFC1, HCFC2, HCN1, HCN2, HCN4, HDAC3, HDLBP, HECTD1, HECTD4, HECW1, HELZ, HERC1, HERC2, HIC1, HIRA, HIVEP2, HK1, HLA-B, HLA-C, HMGCR, HNRNPA0, HNRNPH1, HNRNPK, HNRNPL, HNRNPR, HNRNPU, HNRNPUL1, HOXB8, HS3ST3B1, HSPA2, HSPA5, HSPA8, HTRA2, HTT, HUWE1, IGF2BP1, IGSF9B, IK, IKZF1, IL6ST, ILF3, INA, INO80, INPP4A, INPP5D, INSR, INTS3, IPO5, IPO7, IQSEC2, IRF2BP1, IRF2BPL, IRS2, IRS4, IRX5, ITPR1, ITPR2, ITPR3, ITPRIPL2, ITSN1, JAK1, JUN, KALRN, KAT2A, KAT7, KAT8, KBTBD6, KCNA1, KCNA3, KCNA6, KCNB1, KCNC1, KCNC3, KCND3, KCNF1, KCNG1, KCNG3, KCNH2, KCNH3, KCNH5, KCNJ3, KCNJ4, KCNJ9, KCNK12, KCNK3, KCNK9, KCNMA1, KCNN1, KCNN3, KCNQ2, KCNQ4, KCNQ5, KCNT1, KCNV1, KDM1A, KDM2A, KDM2B, KDM3B, KDM5C, KDM6B, KHSRP, KIF1A, KIF1B, KIF21B, KIF2A, KIF3B, KIF5A, KIF5C, KLHL11, KLHL15, KLHL36, KMT2A, KPNA6, KPNB1, KSR2, LCT, LHX1, LHX2, LHX5, LINGO1, LINGO3, LMNA, LMTK3, LPA, LRATD2, LRFN1, LRFN3, LRP1, LRP4, LRRC4B, LRRC7, LRRC73, LRRC8A, LRRN4, LTB, LTBP3, MAB21L2, MACF1, MACO1, MAFB, MAP2K7, MAP3K12, MAP4K1, MAP4K4, MAPK8IP3, MARCHF6, MARK2, MARK4, MAST3, MAST4, MAU2, MDC1, MED12, MED12L, MED13L, MED14, MED23, MEF2C, MEGF8, MEIS2, MEN1, METTL3, MEX3A, MEX3D, MGAT3, MIB1, MKLN1, MLLT6, MNX1, MORC2, MRC2, MROH1, MTA1, MTCL3, MTOR, MYCBP2, MYCN, MYH10, MYH7, MYH9, MYO18A, MYO5A, MYOD1, MYORG, MYT1L, NACC1, NACC2, NAGS, NALCN, NAV1, NBEA, NBPF15, NCDN, NCF1, NCKAP1, NCOR1, NEFL, NEURL4, NF1, NFIX, NIPA1, NIPBL, NKPD1, NKX2-1, NLGN2, NLGN3, NLGN4X, NOA1, NOMO1, NOS1, NOTCH1, NOTCH2, NOTCH3, NOVA2, NPR2, NR2F1, NR2F2, NR4A2, NR4A3, NRF1, NRXN1, NRXN2, NSD1, NSD3, NSF, NTNG2, NXF2, NXF2B, NYNRIN, OGDH, OGT, ONECUT2, OPRD1, OR2A1, PABPC1, PACS1, PAK2, PANK1, PAQR9, PATZ1, PAX6, PC, PCBP1, PCDH10, PCDH11Y, PCDH17, PCDH19, PCDHGC3, PCNX3, PCSK5, PDE2A, PDE8B, PDPK1, PDS5A, PDS5B, PDZD4, PDZD8, PHF8, PHIP, PHOX2B, PI4KA, PI4KB, PIAS1, PIK3CA, PIK3CD, PIP5K1C, PITPNM1, PITPNM2, PITX3, PLCB3, PLCB4, PLCG1, PLCL2, PLXNA1, PLXNA4, PLXNB1, PLXNC1, PLXND1, PNPLA6, POGK, POGZ, POLR2A, POLR2B, POTEB, POTED, POTEE, POU3F2, POU3F3, POU4F1, PPFIA2, PPFIA3, PPP1CA, PPP1R13L, PPP1R16B, PPP2R1A, PPP2R2C, PPP3CB, PPP4C, PPP4R3A, PRAMEF13, PRAMEF14, PRAMEF15, PRAMEF18, PRAMEF19, PRAMEF20, PRAMEF22, PRAMEF6, PRAMEF9, PRDM10, PRDM13, PRDM15, PRDM8, PRKCB, PRKCE, PRKCG, PRKD2, PRLHR, PRMT1, PROX1, PRPF6, PRPF8, PRR12, PRR20A, PRR20E, PRR21, PRRC2A, PSMC5, PSMD1, PSPC1, PTGER3, PTPN20, PTPRS, PUF60, PUM1, PURA, PXDN, QRICH1, RALGAPA1, RAPGEF2, RARA, RASGRF1, RBM10, RBM14, RBM14-RBM4, RBM15, RBM15B, RBM25, RBM38, RBM39, RBM47, RBM5, RELCH, REPIN1, RERE, RHOB, RHOV, RICTOR, RNF20, ROCK1, ROCK2, RPS6KA1, RPS6KA3, RPS6KA4, RPTOR, RSBN1, RSPH10B, RSPH10B2, RTF1, RTN4RL2, RUVBL2, RXRB, RYR1, RYR2, SACK1H, SAFB, SAFB2, SAMD4B, SATB1, SATB2, SBK1, SCN1A, SCN2A, SCN3A, SCN5A, SCN8A, SCO2, SCUBE3, SEC61A1, SEMA3B, SEMA3F, SEMA6D, SERBP1, SETD1A, SETDB1, SF1, SF3A1, SF3B1, SF3B3, SHANK1, SHANK3, SHH, SIN3A, SIN3B, SIX3, SKOR1, SLC12A5, SLC12A6, SLC17A7, SLC32A1, SLC4A10, SLC4A8, SLC6A1, SLC7A5, SLC8A2, SLC9A6, SLCO3A1, SLIT1, SLX1A, SLX1B, SMARCA1, SMARCA2, SMARCA4, SMARCA5, SMARCB1, SMARCC1, SMARCC2, SMC1A, SMC3, SMG1, SMU1, SNRK, SNRNP200, SOBP, SOX11, SOX17, SOX2, SOX4, SOX9, SP6, SP8, SPDYE2, SPDYE2B, SPEG, SPEN, SPTAN1, SPTBN1, SPTBN2, SPTBN4, SRC, SRCAP, SRCIN1, SRF, SRGAP2, SRRT, SRSF10, SRSF2, SSTR1, STAG1, STAG2, STAT1, STAT3, STAT5A, STAT5B, STK35, STT3A, STXBP1, SULT1A3, SULT1A4, SUPT16H, SUPT5H, SUPT6H, SYMPK, SYNGAP1, SZT2, TADA2B, TAF1, TAOK1, TAOK2, TBC1D9, TBR1, TCAF1, TCAF2, TCERG1, TCF4, TCF7L2, TCHH, TECR, TENM2, TERT, TEX28, TFAP2A, THOC2, THOC3, THRA, TIGD5, TLE3, TLE4, TLK1, TLK2, TLN1, TM9SF3, TMCC2, TMEM102, TMEM63B, TNIK, TNPO1, TNPO2, TOP1, TOP2A, TOP3B, TP63, TPR, TRA2B, TRIM24, TRIM3, TRIM39, TRIM46, TRIM71, TRIM8, TRIM9, TRIO, TRIP12, TRPC5, TRPC7, TRPM3, TRRAP, TSC1, TSC22D2, TSSK6, TUBA1A, TUBA1B, TUBA4A, TUBB, TUBB2A, TUBB3, TUBB4A, TUBB4B, TUBB6, TUBB8, TUBG1, U2AF2, U2SURP, UBA1, UBAP2L, UBC, UBE2O, UBE3A, UBR4, UBR5, UBTF, UHRF1, UNC13A, UNC5A, UNK, UPF1, USP11, USP22, USP34, USP49, USP7, USP9X, VARS1, VARS2, VAV1, VCP, VCPIP1, VGF, WDFY3, WDR33, WDR44, WDTC1, WIZ, WNK1, WNT1, WNT8B, XAB2, XKR4, XKR6, XPO1, XPO4, XPO7, YWHAG, YY1, ZAP70, ZBTB12, ZBTB16, ZBTB17, ZBTB20, ZBTB45, ZBTB7A, ZC3H4, ZEB2, ZER1, ZFHX4, ZFP36L1, ZFP64, ZIC1, ZIC2, ZMIZ1, ZMYM3, ZMYM4, ZMYND11, ZNF219, ZNF236, ZNF26, ZNF282, ZNF319, ZNF322, ZNF462, ZNF503, ZNF536, ZNF605, ZNF668, ZNF672, ZNF689, ZNF768, ZNF775, ZNF777, ZNF835, ZNRF3, ZSCAN10, ZSWIM8

Column: nihms612569.nxml--Gene
Caption: were genes with significantly more LoF and functional DNMs than predicted by the model (**Table 4**)  Individually significant genes identified from the analysis of de novo mutations from patients with intellectual disability. Genes with multiple functional de novo mutations across 151 cases of intellectual disability (ID)9,10. Loss-of-function (LoF) mutations include nonsense, frameshift, and splice site-disrupting mutations. The genome-wide significance threshold is 1×10−6. The number of mutations is either compared to the expected number for LoF only or for both LoF and missense, as indicated by the “# DNMs Expected” and “Test” columnsSYNGAP1SCN2ASTXBP1TCF4GRIN2ATRIO
Genes (6): GRIN2A, SCN2A, STXBP1, SYNGAP1, TCF4, TRIO
